Paper: PMC12703936
Gene lists read by software from the paper's tables and supplementary files (Rummagene). Names were converted to human gene symbols, whatever the organism studied; row order is not kept.

Column: 40104_2025_1312_MOESM6_ESM.xlsx-SSC2-136_6Mb-Unnamed_5
Genes (13): C5orf24, CAMLG, CDKL3, DDX46, JADE2, PCBD2, PPP2CA, SAR1B, SEC24A, TCF7, TXNDC15, UBE2B, XTBD1

Column: 40104_2025_1312_MOESM6_ESM.xlsx-SSC3-36_7Mb-Unnamed_5
Genes (40): ABCA3, ADCY9, BAIAP3, C16orf89, CACNA1H, CASKIN1, CCDC154, CLDN6, CRAMP1, CREBBP, DNAJA3, FAHD1, GLYR1, HAGH, HMOX2, IFT140, IGFALS, KCTD5, MAPK8IP3, MEIOB, MGRN1, NAGPA, NUDT16L1, PAQR4, PDPK1, PKD1, PKMYT1, PPL, RAB26, RBFOX1, ROGDI, SEC14L5, SRL, SRRM2, TRAP1, UBE2I, UBN1, VASN, ZNF263, ZSCAN10

Column: 40104_2025_1312_MOESM6_ESM.xlsx-SSC3-42_0Mb-Unnamed_5
Genes (71): ABCA3, ACOXL, ADCY9, ANAPC1, AXIN1, BAIAP3, BARX1, C1QTNF8, CACNA1H, CAPN15, CARD19, CASKIN1, CCDC154, CHTF18, CIAO3, CLDN6, CRAMP1, CREBBP, DECR2, ECM2, FAHD1, FAM120A, FBLN7, FBXL16, HAGH, HBQ1, IARS1, IFT140, IGFALS, IL1A, IL9R, KCNIP3, KCTD5, LMF1, LUC7L, MAPK8IP3, MEIOB, MERTK, NME4, NOL8, NPRL3, OMD, PAQR4, PDPK1, PGAP6, PHF2, PIGQ, PKD1, PKMYT1, POLR3K, PRR35, PTPDC1, RAB11FIP3, RAB26, RHBDF1, SOX8, SRL, SRRM2, SSTR5, TEKT4, TRAP1, TTL, UBE2I, WDR90, WNK2, ZC3H6, ZC3H8, ZNF169, ZNF263, ZNF484, ZSCAN10

Column: 40104_2025_1312_MOESM6_ESM.xlsx-SSC3-43_2Mb-Unnamed_5
Genes (70): ABCA3, ANAPC1, ARID5A, AXIN1, BAIAP3, BARX1, C1QTNF8, CACNA1H, CAPN15, CARD19, CASKIN1, CCDC154, CHTF18, CIAO3, CLDN6, CRAMP1, DECR2, DUSP2, ECM2, FAHD1, FAM120A, FBLN7, FBXL16, HAGH, HBQ1, IARS1, IFT140, IGFALS, IL1A, IL9R, ITPRIPL1, KCTD5, LMF1, LUC7L, MAPK8IP3, MEIOB, MERTK, NCAPH, NEURL3, NME4, NOL8, NPHP1, NPRL3, OMD, PAQR4, PDPK1, PGAP6, PHF2, PIGQ, PKD1, PKMYT1, POLR3K, PRR35, PTPDC1, RAB11FIP3, RAB26, RHBDF1, SH3RF3, SOX8, SRRM2, SSTR5, TEKT4, TTL, UBE2I, WDR90, WNK2, ZC3H6, ZC3H8, ZNF169, ZNF484

Column: 40104_2025_1312_MOESM6_ESM.xlsx-SSC3-43_5Mb-Unnamed_5
Genes (69): ABCA3, ANAPC1, ARID5A, AXIN1, BAIAP3, BARX1, C1QTNF8, CACNA1H, CAPN15, CARD19, CASKIN1, CCDC138, CCDC154, CHTF18, CIAO3, CRAMP1, DECR2, DUSP2, ECM2, EDAR, FAHD1, FAM120A, FBLN7, FBXL16, HAGH, HBQ1, IARS1, IFT140, IGFALS, IL1A, IL9R, ITPRIPL1, LMF1, LUC7L, MALL, MAPK8IP3, MEIOB, MERTK, MTLN, NCAPH, NEURL3, NME4, NOL8, NPHP1, NPRL3, OMD, PDPK1, PGAP6, PHF2, PIGQ, PKD1, POLR3K, PRR35, PTPDC1, RAB11FIP3, RAB26, RHBDF1, SH3RF3, SOX8, SSTR5, TEKT4, TTL, UBE2I, WDR90, WNK2, ZC3H6, ZC3H8, ZNF169, ZNF484

Column: 40104_2025_1312_MOESM6_ESM.xlsx-SSC6-63_7Mb-Unnamed_5
Genes (50): ACAP3, ACTRT2, ANKRD65, ARHGEF16, ATAD3A, AURKAIP1, B3GALT6, C1QTNF12, C1orf174, CALML6, CCNL2, CEP104, CFAP74, DFFB, DVL1, FNDC10, GABRD, GNB1, HES5, INTS11, LRRC47, MEGF6, MIB2, MMEL1, MMP23B, MORN1, MRPL20, MXRA8, NADK, PANK4, PEX10, PLCH2, PRDM16, PRKCZ, PRXL2B, PUSL1, SDF4, SKI, SLC35E2B, TAS1R3, TMEM240, TMEM278, TMEM52, TNFRSF4, TP73, TPRG1L, TTLL10, UBE2J2, VWA1, WRAP73

Column: 40104_2025_1312_MOESM6_ESM.xlsx-SSC12-16_1Mb-Unnamed_5
Genes (20): ACBD4, ARHGAP27, CDC27, EFCAB13, EFCAB3, FMNL1, HEXIM2, ITGB3, KANSL1, LYZL6, MAP3K14, MAPT, MARCHF10, MRC2, MYL4, PLCD3, PLEKHM1, RPRML, SPPL2C, TLK2

Column: 40104_2025_1312_MOESM6_ESM.xlsx-SSC14-46_5Mb-Unnamed_5
Genes (11): AP1B1, ASCC2, EIF4ENIF1, EWSR1, GAS2L1, KREMEN1, MORC2, MTMR3, PES1, RASL10A, THOC5
